Gene lists read by software from the paper's tables and supplementary files (Rummagene). Names were converted to human gene symbols, whatever the organism studied; row order is not kept.

Genes (26): ARHGAP39 ASTN2 CDYL2 CLCN5 CXCR6 EGFR EYA4 GDF5 GREB1 ITGBL1 KLRC3 NWD1 NXN PDE4B PDE9A PDS5B PLCH1 PPM1H PRH1 SHROOM2 SPDEF SPTBN1 TAOK1 TEAD1 TIAM1 ZEB1
Column: jm4c03203_si_001.pdf-3-Ensembl_gene_id; jm4c03203_si_001.pdf-3-Symbol

Genes (13): BRF1 CAVIN4 DRP2 EEA1 MAP4K3 MOB3B PLEKHA2 PPP2R5E QRFP ROCK2 SH3TC2 TACC2 USP13
Column: jm4c03203_si_001.pdf-4-ENSG00000204842; jm4c03203_si_001.pdf-4-ATXN2

Paper: PMC11956004
